Gene lists read by software from the paper's tables and supplementary files (Rummagene). Names were converted to human gene symbols, whatever the organism studied; row order is not kept.

Genes (1282): VCPKMT, CAMTA1, SLC35F2, POLRMT, PUS3, XPO6, PSEN2, GATC, CBX3, PDXP, SRF, BOLA2, RPSA, MRPL30, LONRF1, NUS1, GEMIN6, TOMM5, SYNGR3, DICER1, COX20, ACLY, MICOS10, CCDC47, URB1, TMEM177, POLR1F, MBLAC2, PRDM12, HSPA4, RPS25, EEF1B2, FBXO45, TP53RK, PYURF, CCT8, PPAN-P2RY11, DCAF17, RNF44, MGAT1, NOPCHAP1, NUDCD1, ZNF770, RCC1, NDUFAB1, POLDIP2, FAU, PPRC1, NSMAF, PDP2, FUCA2, RPL34, SETD4, NOP14, SMS, RPF2, LZTR1, LRRC59, HSBP1, ETS2, AKR1A1, CHCHD4, EMC2, TAF4B, CAMKK1, GART, TMEM33, TIMM13, SLC16A1, RHEB, MIDEAS, JAGN1, APPL1, WDR74, PMPCA, NKAPD1, PRPS2, QSOX2, RPS4X, PRMT5, PGRMC2, TRIP6, GLRX5, LRRC58, STRN4, RPL12, RPL18, DCTPP1, DDX18, CCNB1IP1, TRIP13, POLE3, TRIB3, MICU1, BTF3, DDX31, ZNF263, ARL5A, LARS1, COPRS, TMX2, SNRPA1, NHP2, AK2, ASPNAT, MGST1, TSR1, TOMM70, EIF4E, RPS28, ZNHIT6, EIF5A, INAFM2, MRRF, SCO1, PIK3R2, AXIN1, WDR43, FABP5, GRINA, POLR2H, PAK1IP1, ATP5MK, RPL4, TOP1MT, ZFP36L2, TIMM23B, SOD2, IRAK1, TXNRD1, POLR1G, SUV39H2, FRAT2, SLC10A4, NIBAN2, AHCY, SYNGR2, DNAJC2, SMIM10, ESRRA, PES1, DDX28, UTP15, SLIRP, CCDC8, TWNK, ANKRD40, NLN, PFKP, ZNF146, ACTL6A, GNPDA1, EIF3H, ZNF639, NR2F6, RPS29, EIF3D, CDK5R1, SIGMAR1, CD151, DDX24, B4GALT5, TRNT1, EXOSC6, WDR36, NFIB, NFE2L3, FARSB, TXNL4A, HK2, PSME3, RPL26, NUP35, NT5DC3, COPS9, ZPR1, MIF, ABCF2, CFAP97, GNAS, KLHL21, DHRS13, FLVCR1, METTL16, NAF1, SLC3A2, FKBP4, ALDH1B1, PER1, TMEM126B, LARP1B, M6PR, ZC3H14, MARVELD1, SLC16A6, MRPL41, PLEKHF1, SLC5A6, TRAF7, SLC25A33, HNRNPU, ATIC, LTV1, KICS2, DCAF13, EMG1, CHERP, RPS15A, KDM1A, RPS15, PIP4K2B, RDH13, SLC7A5, RPS27A, SLC29A2, RPS11, PRPF19, TRIB1, RPL37, AIMP1, KTI12, NOP56, PPAT, NAA15, AGAP6, PTCD1, RRP12, KRTCAP2, GLRX2, CDCA7, TRMT10C, FARSA, RPL38, VDAC1, NUP107, GAR1, TATDN2, ZFAND1, FNBP4, IMP3, RIOK1, SRSF8, CLP1, BLOC1S3, RGS16, SFXN4, EXOSC2, GPI, USP7, CRLF3, PPIF, ONECUT2, NME1-NME2, CEBPZ, RPL19, ADSL, PIGY, CMTM7, RPL35A, SS18L1, HYPK, DARS1, NADK, TXLNG, PDXK, DEGS1, SERBP1, HADHA, SLC38A5, ZNF574, SETD6, SNRNP70, UQCR11, HYOU1, FAM120A, ABCE1, ATL2, RNF126, BBC3, KBTBD6, RPP38, C2CD2L, TCOF1, DYRK2, JMY, ATP1B3, UBL4A, ASB6, BPNT2, GCLC, DDX21, NDUFV3, MCPH1, SLC39A4, BOLA3, RRAS2, CD55, KIF23, LYAR, POFUT1, PTGR3, IL15RA, MRPL4, IFNGR2, RPIA, MRPS2, BAG5, CENPX, ZBTB24, ACTR3B, RPS19, CARNMT1, ARHGAP28, PLD6, BAG1, GNL3, PNPT1, RPL32, MZT2B, CAMKK2, WDR77, ZNF529, SRPRB, NEIL2, AP1AR, DPH2, RPS21, SLC17A7, COX14, TRIM65, HSP90B1, CTPS1, RBFA, EIF2A, RPL23A, NTAQ1, MXRA7, RNPS1, RPUSD2, NXT1, STMN3, TIMM8A, TFDP1, HACD3, NCLN, BRIX1, GUK1, EEPD1, SLC35B4, MMACHC, EIF3J, UAP1, LYPLA1, NANP, SLC25A39, GATD1, GPX4, SIX5, RPL22, TXNDC12, XPOT, CNOT12, TMBIM1, TASOR2, XPO5, PPIL1, BICD2, TRIP10, SUB1, LONRF2, MARS2, HMOX2, NOB1, SRSF7, VKORC1, NDUFS5, INTS10, L3HYPDH, IPO4, SAMD1, ZNF296, CDC37, PTPMT1, SSR3, UNG, TRIM27, RPL13A, RPL27A, AFMID, EIF3E, ZNF593, GAL, NUDT19, AMMECR1L, DIS3, REXO2, EIF5AL1, CAD, PFAS, NOLC1, ZNF142, TOMM34, ZNF283, GNA13, SLC5A3, ATN1, SOX18, YWHAE, SLC25A5, WDR3, SLC41A3, CEP85, RBM3, EIF3A, MLLT1, SNAI1, GNB4, PM20D2, UBE2O, FASN, PGAM1, NOL7, YDJC, GFUS, ESF1, RAB11FIP5, HHEX, SDAD1, TOMM6, SKI, TUFM, PSEN1, CRAMP1, PWWP2B, RPL36, RPS7, FTSJ1, NSA2, RNF138, RPL10A, RPN2, NACA2, RPL7, DVL1, HBA1, HDGF, IDH3A, KCNG3, CCDC86, ENGASE, TMEM64, TMEM38B, TSEN54, TCF3, DNAAF2, EIF2B1, POU4F1, RRP15, IRF2BP2, C3orf52, MRPS30, USP31, NACC2, RPL24, SLC25A15, USP36, AMD1, CTCFL, RPL13, ZNF485, GPATCH4, WT1, RPL11, XPC, SLC6A6, RPS13, EIF3M, COX5A, TMA16, MRPL32, NDUFAF4, ZFP42, TRIM35, FOSL1, ATP5MF-PTCD1, NSUN4, KARS1, ADORA2B, GAGE1, RAN, EIF5B, KIF7, CDC25A, DGKE, DUS1L, TLE3, MDH2, EBPL, ACAT1, LARP1, ARHGDIA, SERPINF1, AEN, TNPO1, FJX1, FBL, UQCC3, SYNCRIP, RPLP0, RPS24, RHOV, RBM25, CTU1, BAG2, PFDN2, FDXACB1, MCRIP2, SIK1, LETM1, GOT2, MLEC, C9orf78, MIMS1, CBX6, IARS1, LDHB, EI24, AIMP2, ZC3H15, DIMT1, TMED5, MTHFD2, SLC25A6, ATAD3A, WDR4, SOX12, NUFIP2, IPO5, DBF4, MTLN, TFAP4, UBAP2L, SLC39A8, GJA1, POGK, CDR2, PDE4A, EIF4A1, NELFA, P2RY11, ABCF1, NOP16, TRAF4, NOTUM, EIF1AX, TIMCC, SLC25A38, METTL23, GAB2, PEX5, GUF1, NOC2L, DLX1, FKBP7, NOL6, CLEC2D, PABPC4, RTL8A, TCTN3, ACTR5, ZNF598, CTSC, TBX1, MYCL, COG2, PUM3, JADE1, PSMG4, QTRT2, URGCP, METAP2, TMEM150A, RABEPK, SSBP1, UTP23, E2F4, METTL1, LAPTM4B, PRSS21, PHB1, RPS26, POLR1D, EXOSC7, SLC25A36, AGPAT5, PAICS, MISO1, NDUFAF3, FAM216A, SERF1A, MIEF1, BCAR3, ETF1, TRIM8, UCK2, SLC39A14, LMBR1, RAC3, MXI1, CHD1L, UBXN8, GEMIN4, ZIC5, PDCD2L, EEF2, MTFP1, C1QBP, LSM7, AK4, RALGDS, TRMT61A, NT5C3A, ALKBH2, TRIT1, CISD1, FASTKD2, MRPS34, TSLIG3A, DDX55, NELFCD, NME2, MRPL3, PABPC1, RPL36A, RPS6KB1, IPO7, NBN, SRXN1, POLR1B, RCN2, EIF4G1, SLC29A1, PGP, TNFRSF21, CMC2, PANX1, PTDSS1, BID, ARL14EP, RASL11B, REEP5, DESI1, EBNA1BP2, TMEM158, NUP62, PRDX4, PNO1, PARK7, TEX10, CDC42EP1, SLC46A1, UBE2G2, EPOP, DCTD, ZBTB10, SLCO4A1, NPM1, TOMM20, RPL18A, MPHOSPH9, AIF1L, REPIN1, TSFM, NLE1, CNDP2, TMEM201, TAF1A, TFAM, MID1IP1, DNPH1, C1orf122, SRM, SLC38A1, RPS14, DUSP14, EIF3CL, THAP12, GNPNAT1, TGIF2, SLC39A6, RLIG1, DHX37, MANBAL, AIRIM, NUTF2, DUSP7, PNN, PIGW, HDDC3, RPS5, MRTO4, LHX6, EHMT2, CHST10, MCCC2, CACTIN, BCL6B, CCT5, SLC7A6, RAB29, NAA25, HNRNPAB, PRXL2C, PRMT2IP, VARS1, CYCS, FEM1A, ELOA, ADAT2, AAMP, RPL15, UMPS, SIX1, HMGA1, NOP2, NADK2, SRI, MYBBP1A, SOX4, GEMIN5, POLR1H, PPAN, OGFOD1, RACK1, TSPAN3, TIMM23, MRPL24, TMEM138, GRPEL1, ELP2, PALB2, SPG21, RITA1, IGF2BP1, SDHAF3, CD81, NACA, RPL28, ZC3H12A, PGK1, ZNF587B, AMPD2, PSMG3, PITPNB, RIF1, ATAD3B, BRD9, POLR2D, SYBU, NUDT3, JAG2, PDCD5, CCT2, REST, GGCT, ENDOD1, COPS2, E2F5, NME1, CSPG5, URB2, MTRR, PSMA5, NMD3, FOXN2, TMEM123, EIF4B, POLR1C, STARD7, RPL35, MECP2, MRPL20, SLC15A4, AP3M2, NR2C2AP, NSUN2, ZNF696, CHCHD10, SCAMP3, RPS10, RPL9, EIF2S1, RPS10-NUDT3, YRDC, PHLDA2, UTP6, TXNDC5, RCHY1, DTNBP1, TKT, UTP14A, RPL7A, RPL8, GCSH, TMEM69, HSPD1, PFN1, LRRC61, LRRFIP1, SHMT2, FAM89A, ZBTB9, SNRPE, LAP3, ARRDC2, SAPCD2, CRTAP, PMM2, MRPL50, KIF2A, CUL4A, AK6, GSPT1, MRPS17, PARP1, AUNIP, NARS1, SCD, RPL29, C15orf61, SURF6, FBXL5, DDX41, RPL7L1, NRARP, DDIAS, NR1D1, NOL8, MRPS25, PTCD3, TMEM192, DAP3, MRGBP, METTL8, POLR3H, B4GALT2, NOP58, PYCR1, YBX1, GTPBP10, WDR12, DEXI, DDX54, LDHA, MRPS21, SNU13, ZNF317, TBL2, LRFN4, KAT2A, MRPS35, RCC2, MPHOSPH10, ARMC10, TTC19, MAD2L1, DENR, DKC1, CRCP, TIGD5, RANBP1, TNPO2, MTSS2, PSMG1, FASTKD4, HNRNPR, CCNQ, EPCAM, CDK2AP1, C8orf33, NIP7, SLC35E1, RPL21, WIZ, TAF1D, UQCC6, ENOPH1, CNBP, SF1, MEX3A, HES1, RPL17, GLRX3, RNASEH1, OXLD1, RPS12, MRPL15, SNRPD1, TCERG1, TYW2, ZNF584, NANOS1, TLCD3A, RRP1B, ELL, GRWD1, DDI2, RPL6, RPS2, CSNK1G2, PGPEP1, RPLP1, RPL3, ZNF503, PIM3, YWHAG, ZMPSTE24, ZNF398, AUP1, POLR3E, NMT2, PARL, PLK3, SET, ASNS, ANKRD16, EFTUD2, NIFK, LENG8, MNT, ZIC2, TOMM22, ZNF239, URI1, FKBP1A, COQ8A, PTMA, ADAM17, PER2, HSPE1, CLUH, MRPS6, NPM3, SLC25A19, THUMPD2, CAPN15, DHX33, SLC43A3, RSL1D1, BOLA2B, HNRNPA1, KLHL23, GTPBP4, RGS10, TMEM109, LSG1, MOCS3, MAPKAPK5, PRNP, OTUD6B, RPL37A, RPL39, SPR, COA4, NOM1, SACS, ADO, PRELID1, MIX23, BFAR, RPL14, COCH, EIF2S3, U2AF2, KDM2B, CDV3, TIMM8B, CCT6A, MRPL17, ODC1, GOLIM4, USP3, POLR1E, FAM78A, KNOP1, BCCIP, POLR3K, USP10, HES6, KLF13, LSM10, ENTREP3, NIPSNAP3B, RPS3A, TGIF1, CSNK2A1, TRABD, AMFR, CBFB, DHCR7, UBA2, CYP27B1, FGFRL1, SNRPC, TXN, TOMM7, SLC18B1, COA6, WDR46, HGH1, PLEKHB2, RRP8, PGAM5, POLR2F, ZNG1E, AGAP3, LOC102724428, SLC25A22, PCID2, MRPL14, ITPA, RPL41, SSB, NCBP2, FASTKD3, RPS23, CRLS1, CHSY1, UCHL3, TMEM147, SF3A3, BZW2, RIOX2, TRMT11, AP3S1, RPS8, EIF3B, ALG3, MEIOB, PUS1, PPIA, CDR2L, GABPB1, QDPR, EIF6, UTP18, ERLIN1, ADSS2, GTPBP3, MRPL34, ATG16L1, RUVBL1, EIF3C, FLAD1, U2SURP, ATXN7L3, NKRF, SOX8, IMPDH1, PWP1, IFRD2, PPA1, OTUD4, RPS17, WDR5, SETMAR, HEATR1, TIMM9, POP1, FOXRED2, VEGFA, RRS1, CPSF6, PDCD6, UQCC4, KLHL18, UBALD1, PEBP1, RRP9, SDHAF1, DAZAP1, MAK16, ZDHHC9, RPL22L1, AKAP1, MORC2, NAA50, CCT3, ZNF282, WDR89, CMPK1, GNL3L, FBRSL1, EEF1G, SSBP4, TMEM97, SERF1B, ZNF749, PDSS1, DDX19A, CDC123, SBDS, SRFBP1, LRRC47, PNP, NOL4L, NAT9, PI4KA, CLNS1A, EXOSC5, CIPC, DCAF4, DNAJA3, NUCLEOLIN, PDCD11, RPL31, PDCL3, UQCRH, IRF2BPL, MTA1, KIF1C, IMP4, YTHDF2, MTPAP, MAFK, ACP1, RTL10, ELAC2, IKBIP, EXOSC4, PDK1, GRPEL2, UBA52, UTP25, B4GALNT4, YTHDF1, CIAO1, NAA20, ZNF668, BYSL, GATAD2A, ZBTB7A, SPOUT1, RASSF3, EIF4A3, ZFTA, NDUFB2, KLF11, UFM1, PNPLA2, TBC1D24, BTF3L4, UBIAD1, ENO1, YBX3, ADPGK, CENPV, GYG1, KPNB1, MLXIP, KCNJ8, PTRH2, CDK4, ZNF202, ZNF74, MAT2A, RPL23, PRMT1, POLR3D, RPL10, GRSF1, C11orf24, BEND3, STX2, SLC19A2, KLF16, IFI30, NUFIP1, HDDC2, MSTO1, SNRPD2, KLHL8, RPS18, SPRYD4, KCTD15, DMAC1, MLX, NAMPT, PA2G4, MCUR1, MRPL57, COA7, CYB5D1, OXSR1, NOC3L, PNMA8A, THOC7, RSL24D1, BTBD1, PDHA1, METTL13, RPS3, GAPDH, KCNK5, NAT10, FOXO1, NSUN5, RPLP2, DCUN1D5, MRPL42, NOAZFP, PPP1R14B, NDC1, DPH7, EIF3I, TMEM267, NR1D2, APRT, FXN, TFB2M, HS3ST3A1, RPL5, PPM1G, C1orf174, SLC7A1, DHX15, MOAP1, SLC25A32, ANAPC5, PUS7, RPUSD4, GNL2, ANP32A, ZNF614, TOMM40, DUSP3, PWP2, ZMYND19, PSAT1, ZNFX1, RPL27, COLGALT1, ARMC6, PHF12, SINHCAF, CCND2, JPT2, WDR75, FBXO31, PDCD2, ECHS1, TRMT6, KCNH2, GLS, PRMT6, RPS16, ZNF746, GTF3A, ZNF581, MRPL36, SEH1L, CLPTM1L, ST20-MTHFS, CNPY3, EEF1E1, RPS6, DNAJC25, SUN2, HEMK2, TAF1C, HNRNPDL, IPPK, TCP1, MANEAL, RIPK2, MTERF3, MTHFS, UBE2Q2, PPP2R2A, PURB, NUP42, TTLL12
Column: DataSheet7.xlsx-Downregulated_1326-hgnc_symbol; DataSheet10.xlsx-K562-MYC-AID_RNA-Seq_1326
Caption: Click here for additional data file

Genes (61): ZKSCAN5, PLPP3, TMT1A, H2AC8, H1-2, RAB8B, DSN1, RMI2, TK1, RBM4B, RAB13, HMMR, POLR2A, DDB2, KAT2B, IL10RB, AKR1C3, CCNG2, TP53INP1, TRMT1L, PRDM1, KLHDC8B, FAM131A, NRBP1, MLLT11, KIF11, ACO2, GOLPH3L, PNRC1, ASF1B, TIA1, H3C4, RABGAP1L, FILIP1L, PCLAF, PEX19, C1orf74, ZNF222, MARF1, PLAUR, H2BC5, CHMP5, GTPBP2, AKR1C2, HEXIM1, TIGD3, HMGB2, STX16, SMC4, AP5S1, SPIRE1, AGBL5, COX17, TUBB1, ANKRA2, DEPP1, DNAJB4, STIM2, ZNF280A, RIT1, SESN2
Column: DataSheet7.xlsx-Upregulated_65-hgnc_symbol
Caption: Click here for additional data file

Genes (112): PPAN, RPL7L1, C1QBP, RUVBL2, FASTKD4, MYBBP1A, LAS1L, TCOF1, NOP56, MYC, SCD, NOP2, NHP2, DUSP1, GSPT1, EIF2AK3, PRPS2, GART, NDUFAF4, MPHOSPH10, HSPD1, EIF2B3, SRM, NOLC1, RRP12, CCT5, ODC1, HSP90AB1, HSPE1, EIF3C, DDX21, DKC1, CCT3, RAN, IPO4, RPL26L1, MAP3K6, TCP1, SORD, CDC20, CNBP, HDAC2, FKBP4, RRP9, CCT4, EIF5B, SERBP1, TUFM, EIF3G, HNRNPC, PA2G4, NPM1, DCTPP1, GOT2, PHB2, SUPV3L1, EIF3B, NUCLEOLIN, MRTO4, POLE3, NOP16, PWP1, TFB2M, SRSF1, PFAS, HDDC2, PRMT5, SYNCRIP, RPS26, EIF5A, CLNS1A, ABCE1, SET, BOP1, RSL1D1, CUL1, PPAT, PAICS, CCT7, ADSL, EXOSC5, SNRPD1, DHODH, EXOSC7, PHB1, PUS1, GRWD1, EIF1AX, NME1, DDX18, MCM2, GNL3, PES1, NIP7, SSBP1, FARSA, TFDP1, NOC4L, UMPS, EIF5AL1, UTP20, PPARGC1B, WDR43, PPRC1, TFAM, CDKN1A, CCT2, CTPS1, BYSL, IMP4, WDR74, UNG
Column: DataSheet2.xlsx-Matrine-regulated_c-Myc_targets-Unnamed_0
Caption: Click here for additional data file

Genes (298): MRTO4, POLR1C, TIMCC, SLC35F2, NOC2L, DNAJC2, TSLIG3B, DNTTIP2, HSPE1, TIMM21, TRMT61A, MRPS30, GCSH, HSPD1, TXLNG, FASTKD2, NSUN2, NAA25, DDX18, TOMM22, PPA1, RIOK1, CLPB, NOL10, COPS2, RRP7A, POLR1B, NOC3L, NOB1, MRPL42, MAK16, UBE3D, MRPL4, U2SURP, GEMIN5, GNL3L, CCT7, SMYD5, PHB1, ZBTB2, QTRT1, ZNF581, FBRSL1, PSMG3, USP10, ANKLE1, POLR3K, SURF2, MRPL50, CEP290, GTF3C4, NOP56, LYAR, TGS1, RCC1, RSL1D1, CSE1L, NOL11, MRPS23, RPL7L1, URB2, TAF4B, MRPL2, WDR46, AKAP1, MIMS1, C12orf43, CISD3, TSEN2, TRNT1, IPO4, GTPBP4, NOL8, MRPL47, CDC20, TAF1A, BRIX1, CD320, NME1, MRPL3, SLC9B2, C1QBP, WDR4, GRWD1, RRP1, AASDHPPT, RPIA, SSRP1, WDR43, MACROD1, CCT3, NOP14, SLX9, TTC4, METAP2, RPP38, MRPL20, WDR18, BCCIP, WDR74, AGPAT5, SOX12, ALKBH8, PPAN, TSR1, CMSS1, PRPS1, GOT2, RLIG1, COA7, NGDN, PUS1, KNOP1, NOL6, DDX10, FXN, ESF1, THAP4, NOP2, IMP3, NUFIP1, FARSB, ATAD3B, PRPF19, GCDH, BYSL, NXT1, TUFM, REXO4, MRPS2, IDH3A, FASTKD3, UTP18, MRPS7, POLRMT, FDXACB1, NIP7, UMPS, RPL26L1, CHCHD4, SLC5A6, ALDH18A1, CNBP, PSME3, RPUSD4, MCAT, COA4, ALDH1B1, NAF1, KDM1A, POP7, NLE1, PRMT5, DYRK2, DUS3L, TGIF2, MRPS26, SNRPD1, TFDP1, NDUFA5, PRR3, ZNF22, RPUSD2, CCDC86, RBM28, RRP12, DDX56, ZNF639, EXOSC2, POLE3, DDX31, ZMYND19, MRPL11, NKRF, WDR75, MRPS12, MCM2, URB1, MALSU1, DOHH, FLAD1, SORD, MRGBP, GADD45GIP1, TIPIN, ZNF48, SACS, GART, DHX57, RAC3, BMS1, PFDN4, CDV3, CENPV, WDR77, SET, NAA15, MYC, DDX28, PAK1IP1, CTU2, AMER1, NDC1, ODC1, MARS2, NTMT1, ALG3, TFDP2, EIF2B3, CLNS1A, PAICS, TRIAP1, TRMT10C, WDR3, NUP88, PWP1, RRS1, NOC4L, LAS1L, IPO5, ABCE1, KBTBD6, BEND3, XPO4, UTP14A, TSFM, PPARGC1B, GPATCH4, STIP1, PUS7, GFM1, AEN, DDX27, NTHL1, TFB2M, POLR3H, GTF3A, NR1D1, METTL16, TOMM5, PPAT, EBNA1BP2, NUDC, IMP4, DPH2, PES1, HSPA8, MRPS9, FAM162A, SRSF1, KAT2A, TMEM201, UTP20, NIFK, MRPL21, CDK2AP1, ADSL, PPRC1, PNO1, CEBPZ, CHORDC1, DNAJC12, DHX37, AK4, CCDC138, SLC39A14, PRMT6, PDF, UNG, ALKBH2, TOE1, GAR1, CCT2, PGAM5, DCTPP1, ASPNAT, SURF6, SRM, SUPV3L1, DDX21, POLR1E, ATAD3A, HDDC2, NPM3, SETMAR, SGTA, RRP1B, PINX1, NAA50, PDCD2L, ANP32A, LETM1, B4GALT2, RRP15, MIPEP, TIMM50, DHODH, TFR2
Column: DataSheet9.xlsx-downregulated-Intersection-303
Caption: Click here for additional data file

Paper: PMC9634663 (part 5 of 8)
